Paper: PMC11631674
Gene lists read by software from the paper's tables and supplementary files (Rummagene). Names were converted to human gene symbols, whatever the organism studied; row order is not kept.

Column: nihms-2033305.nxml-Table_2-Antibody_target
Genes (8): CDH1, CDH2, PAX7, SNAI2, SOX9, TUBA4A, TUBB2A, TUBB3
